Paper: PMC8421433
Gene lists read by software from the paper's tables and supplementary files (Rummagene). Names were converted to human gene symbols, whatever the organism studied; row order is not kept.

Column: 41467_2021_25521_MOESM6_ESM.xlsx-canyon_CD3_Tcell-Target_Gene
Caption: Average profiles of methylation concurrence, average methylation, DNase I hypersensitive sites, H**3**  Supplementary Data 3
Genes (1347): AAK1, ABCD2, ABTB2, ABTB3, ACAA1, ACBD5, ACOXL, ACTB, ACTG1, ACTR1A, ACTR3, ACTRT3, ADAMTS1, ADAMTS6, ADAMTS9, ADCYAP1, ADD3, ADGRE5, ADGRL2, ADGRL3, ADHFE1, ADM, AHR, AIP, AJAP1, AJM1, AKIRIN2, AKNA, ALCAM, ALG5, ALOXE3, ALX4, AMD1, ANG, ANKRD11, ANKRD34A, ANKRD44, ANP32A, ANP32B, ANXA2R, ANXA4, ANXA6, APBB1IP, APC2, APOLD1, ARF6, ARHGAP36, ARHGAP4, ARHGAP45, ARHGDIB, ARHGEF1, ARHGEF2, ARHGEF3, ARHGEF6, ARID1A, ARID1B, ARID2, ARID4A, ARID4B, ARID5B, ARL4C, ARPC2, ARPC5, ARRDC3, ARX, ASCL1, ASF1A, ASH1L, ATF3, ATF4, ATM, ATP1A1, ATP2B4, ATXN1, ATXN7, AUTS2, AXIN2, B2M, BACC1, BAHCC1, BAMBI, BARX1, BARX2, BBC3, BCL11A, BCL11B, BCL2L11, BCL6, BCLAF1, BCOR, BDNF, BHLHE22, BHLHE40, BHLHE41, BICRAL, BKGD, BMP4, BMP6, BMP7, BORCS6, BRD2, BRD3, BTG1, BTG2, C1QL1, C1QL2, C1orf53, C1orf94, C2CD4D, C6orf62, CA11, CACNA1G, CACNA2D3, CACNG8, CADM1, CALM1, CAMK2D, CAMK2N1, CAMK4, CAPN15, CAPZA1, CAPZB, CASKIN2, CASP8, CASP9, CASZ1, CBLN1, CBX3, CBX4, CBX5, CBX8, CCDC6, CCDC85B, CCDC88C, CCDC97, CCND1, CCND2, CCND3, CCNI, CCNO, CCR10, CCR7, CD164, CD2, CD247, CD3D, CD3E, CD3G, CD44, CD47, CD69, CD99, CDC37, CDC42SE1, CDC42SE2, CDH11, CDH2, CDK12, CDK13, CDK17, CDK5, CDK6, CDKN1B, CDKN2D, CDV3, CDX2, CEBPA, CELF2, CELF4, CEP95, CFAP61, CFL1, CFLAR, CHD1, CHD2, CHD3, CHD4, CHMP7, CHST11, CHST7, CISD1, CISH, CITED1, CITED2, CKS2, CLCN3, CLEC2D, CLK1, CNBP, CNIH3, CNOT6L, CNOT8, CNPY1, CNTFR, COL12A1, COL2A1, COL4A1, COL4A2, CORO1A, CORO6, COTL1, COXFA4L2, CPEB2, CPNE1, CPT1A, CRAMP1, CRKL, CRLF1, CRLF3, CRYBA2, CSK, CSMD1, CSMD2, CSMD3, CTBP2, CTDSP1, CTU2, CUX1, CUX2, CXCR4, CYLD, CYP1B1, CYP26A1, CYP26B1, CYP26C1, CYTH1, DAB1, DACH1, DAPK1, DBP, DCAF16, DCK, DDX17, DDX3X, DDX3Y, DDX5, DDX52, DDX6, DGKA, DGKK, DGKZ, DHRS3, DHX9, DIDO1, DKK2, DLL1, DLL4, DLX2, DLX3, DMRTA2, DNAH2, DNAJB4, DNAJC16, DNAJC22, DOCK4, DOK5, DPF3, DPYSL2, DPYSL5, DR1, DRGX, DSP, DUOX2, DUOXA2, DUSP2, DUSP4, DUSP5, DUSP6, DUSP8, DUSP9, DYRK1A, DYRK2, E2F2, E2F3, EBF2, EBF3, EDEM1, EDIL3, EEF1A1, EEF2, EEIG1, EFNA3, EFNA5, EGR2, EGR3, EHBP1L1, EHD1, EIF1AY, EIF4A2, ELF4, ELMOD1, EME2, EML3, EMX1, EMX2, EN1, EN2, ENO1, ENO3, ENOPH1, EOMES, EP300, EPC1, EPHA4, EPHA5, EPHA7, EPS15L1, ERBB4, ERBIN, ERF, ESRP1, ESRRG, ETS1, ETV1, ETV5, ETV6, EVL, EVX1, EWSR1, EXOSC8, EYA4, EZH2, EZR, FAM107B, FAM120A, FAM120AOS, FAM120B, FAM53B, FAM78A, FAM89B, FAT1, FAT4, FBRS, FBXL14, FBXL15, FBXL8, FBXO11, FBXO24, FBXO5, FEV, FGF13, FGF14, FGF19, FGF5, FGF8, FGF9, FGFR1OP2, FGFRL1, FIBCD1, FIBP, FKBP14, FLI1, FLNA, FLRT2, FMNL1, FNBP1, FNBP4, FOSB, FOSL1, FOSL2, FOXB1, FOXB2, FOXC1, FOXD1, FOXD4, FOXD4L1, FOXE1, FOXF1, FOXF2, FOXL2, FOXL2NB, FOXN2, FOXN3, FOXO1, FOXO3, FOXO4, FOXP1, FOXP2, FOXP4, FOXQ1, FRAS1, FSCN1, FST, FUBP1, FUS, FYN, FZD10, FZD8, G3BP1, GABBR2, GABPB1, GABRA2, GABRB2, GAD1, GAD2, GADD45B, GADD45G, GAPDH, GART, GAS1, GATA2, GATA3, GATA4, GATA6, GBX2, GDF6, GDI2, GDNF, GFI1, GFRA1, GGN, GGPS1, GIMAP7, GIMAP8, GLCCI1, GLI1, GLRX, GLS, GNAO1, GNAQ, GNB1, GNG2, GPBP1, GPBP1L1, GPC1, GPC4, GPR101, GPR108, GPR153, GPRC5B, GPRIN3, GREM1, GRID1, GRIK3, GRIN2A, GRIN2D, GRK2, GRK5, GRK6, GRM8, GRWD1, GSC, GSE1, GSK3B, GSX1, GSX2, GUCY1A1, GYPC, H1-4, H1-5, H2AC11, H2AC13, H2AC15, H2AC16, H2AC17, H2AC18, H2AC19, H2AC20, H2AC21, H2AC6, H2AZ2, H2BC11, H2BC13, H2BC15, H2BC17, H2BC21, H2BC5, H2BC9, H3-3A, H3-3B, H3C10, H3C14, H3C15, H3C4, H3C7, H3C8, H4C16, HAND2, HAPSTR1, HAS2, HBA1, HBA2, HCFC1, HDAC7, HDGF, HECA, HECW1, HELT, HES1, HES3, HES4, HES7, HEY1, HEY2, HIC1, HIF1A, HIPK1, HIVEP1, HIVEP2, HLA-E, HMGA1, HMGA2, HMGB1, HMMR, HMX1, HMX2, HMX3, HNF1B, HNF4G, HNRNPA0, HNRNPA1, HNRNPA2B1, HNRNPC, HNRNPD, HNRNPDL, HNRNPF, HNRNPH1, HNRNPH3, HNRNPK, HNRNPL, HNRNPLL, HNRNPR, HNRNPU, HNRNPUL1, HNRNPUL2, HOXA11, HOXA13, HOXA7, HOXB7, HOXB8, HOXC11, HOXC8, HOXD8, HPSE2, HRC, HRK, HS3ST3B1, HS3ST4, HSF4, HSP90AA1, HSPA8, HSPD1, HSPE1, HUWE1, ICAM4, ICAM5, ID2, IER2, IER5L, IFITM1, IFITM2, IFT140, IFT80, IGF1R, IGF2, IGF2BP1, IGF2BP2, IGF2BP3, IGFBP3, IGFBP5, IGSF21, IHH, IKZF1, IKZF2, IKZF3, IL16, IL1RAPL2, IL2RG, IL6R, ILF3, ING1, INHBB, INO80D, INPP5D, INSM1, INTS13, INTS6, IPMK, IRAG2, IRF1, IRF2BP2, IRS1, IRX3, IRX4, IRX5, ISCU, ISL2, ISLR2, ISY1-RAB43, ITGA4, ITM2A, ITPKB, IVNS1ABP, JADE1, JADE2, JAG1, JARID2, JUN, JUNB, JUND, KANSL1, KCMF1, KCNA3, KCNAB2, KCNC3, KCNH8, KCNK9, KCNN1, KCNN2, KCNQ5, KCTD1, KCTD8, KDM2A, KDM6A, KDM6B, KHDRBS1, KIF22, KIF26A, KIF26B, KISS1R, KLF10, KLF12, KLF13, KLF2, KLF3, KLF4, KLF6, KLF7, KLF9, KLHL14, KLHL21, KLLN, KLRG1, KMT2A, KMT2C, KMT2E, KRI1, LAMB1, LAPTM5, LARGE1, LARP1, LASP1, LAT, LBH, LBR, LBX1, LCK, LCP2, LDB1, LEF1, LEPROTL1, LFNG, LHX1, LHX2, LHX3, LHX4, LHX5, LHX9, LIMD2, LIME1, LINGO1, LINGO2, LMNB1, LMO4, LMX1A, LMX1B, LNPEP, LONRF3, LPXN, LRATD1, LRBA, LRCH4, LRFN5, LRP2, LRRC4B, LRRC7, LRRFIP1, LTBP4, LYL1, LYPD1, M6PR, MAF, MAFA, MAFB, MAML3, MAMLD1, MAN1A1, MAN1C1, MAN2A1, MAP2K3, MAP3K1, MAP3K11, MAP3K14, MAPKAPK3, MAPT, MARCKS, MAT2A, MAT2B, MAZ, MBNL1, MBOAT7, MC1R, MCL1, MCOLN2, MDFIC, MDGA1, MECOM, MED13, MEF2C, MEGF11, MEGF9, MEIS1, MEIS2, MEIS3, MEOX2, METTL23, MEX3B, MEX3C, MFSD11, MGAT2, MGAT4A, MGME1, MIB2, MID1IP1, MIDN, MISP3, MKX, MLLT11, MLLT3, MLLT6, MLXIP, MMP16, MMP17, MMP23B, MNT, MNX1, MOB3A, MRPS18B, MRPS34, MSC, MSI1, MSL2, MSL3, MSN, MSX1, MTA2, MTDH, MUS81, MXI1, MYB, MYC, MYCN, MYD88, MYH9, MYL11, MYL12A, MYNN, MYO1C, NAA38, NAB2, NABP1, NAGS, NAP1L1, NAP1L4, NASP, NAT16, NCAPG, NCK2, NDUFV2, NECTIN2, NEFL, NEGR1, NEK7, NEK8, NELL1, NETO1, NEUROD1, NEUROD2, NEUROG1, NEUROG2, NEUROG3, NFAT5, NFATC1, NFATC3, NFE2L2, NFIB, NFIC, NFIX, NFKB1, NFKBIA, NGFR, NHERF1, NHLRC3, NHS, NIPBL, NKX1-2, NKX2-1, NKX2-2, NKX2-3, NKX2-4, NKX3-2, NKX6-2, NLGN4X, NLGN4Y, NLRC3, NLRC5, NME3, NOA1, NOG, NOL4, NONO, NOP58, NPAT, NPBWR1, NPHP4, NPM1, NPR3, NPTX1, NPTX2, NR2F1, NR2F2, NR3C1, NR3C2, NR4A2, NR4A3, NR5A2, NRG1, NRG3, NRN1, NRP1, NRXN3, NTF3, NTN1, NTNG2, NTRK3, NUCLEOLIN, NUDCD2, NUDT4, NUFIP2, NUP210, NXPH1, OGA, OGT, OLIG2, ONECUT1, ONECUT2, ONECUT3, OPLAH, OPRL1, OSR1, OSR2, OTP, OTUD4, OTX1, OVOL2, P2RY8, PABPC1, PAG1, PAICS, PAPPA, PATZ1, PAX1, PAX2, PAX5, PAX6, PAX7, PBLD, PCBP1, PCDH1, PCDH10, PCDH11Y, PCDH7, PCDH9, PCF11, PCGF2, PCNX3, PCSK2, PDCD4, PDE10A, PDE4A, PDE4D, PDE7A, PDGFA, PDGFB, PDGFRA, PDX1, PFKFB3, PFN1, PGK1, PHF12, PHF21A, PHF21B, PHPT1, PICALM, PIEZO1, PIK3CD, PIK3R1, PIM1, PIM2, PIP4K2A, PITPNC1, PKM, PLCG1, PLEKHA8, PLEKHF1, PLEKHH3, PLXDC1, PLXNA4, PNRC1, POLR2B, POLR3GL, POU3F1, POU3F2, POU3F3, POU4F1, PPARGC1A, PPAT, PPFIA3, PPIA, PPM1B, PPM1N, PPP1CC, PPP1R10, PPP1R14C, PPP1R15B, PPP1R18, PPP1R2, PPP1R9B, PPP3CC, PPP3R1, PPP6R1, PRDM12, PRDM13, PRDM14, PRDM16, PRDM6, PREX1, PRKCH, PRKCQ, PRKD2, PRMT2, PRMT2IP, PRMT8, PROSER1, PRPF38B, PRPF6, PRR12, PRR15, PRRG2, PRRX1, PRXL2B, PSD, PSMA6, PSMB3, PSMB9, PTBP3, PTCH1, PTCHD1, PTEN, PTGER4, PTGES3, PTGR3, PTMA, PTPN6, PTPRG, PTPRN2, PTTG1IP, PUM1, PUM2, PYGM, PYM1, PYY, QKI, RAB26, RAB43, RAB8B, RABGGTB, RAC2, RALYL, RANBP9, RAP1B, RAP2A, RAP2B, RAP2C, RARG, RASA3, RASGRP2, RASSF3, RASSF5, RAX, RBBP6, RBM14, RBM38, RBM39, RBPJ, RCAN3, RCSD1, REL, RESF1, REV1, RFX3, RFX4, RFX7, RGCC, RGL1, RGMB, RGS19, RGS20, RHBDD3, RHOF, RHOH, RIC1, RIPOR2, RLF, RMI1, RNASE4, RNASEK, RNF145, RNF166, RNF167, RNF220, RNF44, RNPEPL1, RORA, RORB, RPL28, RPL36AL, RPL39, RPL41, RPP25, RPRD2, RPS11, RPS12, RPS18, RPS6KA3, RRAS, RREB1, RRM2, RRS1, RSPO3, RTN2, RTN4RL2, RUMY1, RUMY2, RUMY4, RYR2, S1PR1, S1PR4, SALL1, SALL3, SAMD10, SAMD11, SAMD4A, SAMD5, SARAF, SART3, SASH3, SATB1, SATB2, SCAF1, SCRT1, SEMA6A, SEMA6D, SEPHS1, SERBP1, SERTAD2, SETD1B, SETD2, SETD5, SFMBT2, SFPQ, SGMS1, SH2D1A, SHANK1, SHH, SHISA3, SHISA7, SHISA9, SHOX2, SIAH2, SIGIRR, SIM2, SIN3A, SIX2, SIX6, SKAP1, SKI, SKIDA1, SKOR1, SLA, SLC11A1, SLC2A4RG, SLC30A3, SLC32A1, SLC35D3, SLC38A1, SLC38A2, SLC39A10, SLC3A2, SLC4A2, SLFN5, SLIT2, SLITRK4, SLITRK5, SMAD6, SMAD7, SMARCA2, SMC4, SMCHD1, SMG1, SNTB1, SNX5, SOBP, SOCS1, SOCS2, SOD2, SON, SORCS3, SOX11, SOX12, SOX14, SOX2, SOX21, SOX4, SP1, SP3, SP5, SP8, SP9, SPAG4, SPAG6, SPEN, SPHK1, SPN, SPNS1, SPOPL, SPRED1, SPRED3, SPRY1, SPRY2, SPTBN1, SRCIN1, SRRM4, SRSF10, SRSF2, SRSF3, SSBP4, SSTR2, ST3GAL1, ST7L, ST8SIA2, ST8SIA4, STAC3, STAG2, STAT5B, STC2, STIM1, STK10, STK17A, STK17B, STK26, STK3, STK4, STRADA, STT3B, STX10, STX16, SUFU, SUN2, SUSD6, SV2C, SYNCRIP, SYNRG, SYT6, TAB2, TAF1D, TAGAP, TAL1, TANC1, TAP1, TBC1D10B, TBC1D10C, TBL1XR1, TBR1, TBX2, TBX21, TBX5, TBXT, TCF7L2, TCHH, TENM4, TENT4A, TENT4B, TET3, TFAP2A, TFAP2B, TFAP2C, TG, TGFB1, TGFBR2, TGIF1, TGOLN2, THAP2, THBD, THSD7B, TLCD1, TLE1, TLE3, TLE4, TMC6, TMC8, TMEM131L, TMEM132C, TMEM132E, TMEM178B, TMEM187, TMEM200B, TMEM238, TMEM243, TMEM59L, TMEM69, TMPO, TMSB4X, TNFAIP3, TNFAIP8, TNFSF10, TNIK, TNK2, TNKS2, TNRC18, TOB2, TOX3, TP53, TPM3, TPM4, TPPP, TRA2B, TRAF7, TRERF1, TRIB1, TRIB2, TRIM41, TRIM7, TRIM8, TRIP10, TSC22D2, TSEN34, TSEN54, TSHZ1, TSHZ3, TSPOAP1, TTC9C, TUBB2B, TUBB3, TWIST1, TWIST2, TXNIP, U2AF2, UBASH3A, UBE2D3, UBE2H, UBE2J1, UBTF, UCP2, ULBP2, URAD, USP22, USP24, USP25, USP38, USP9X, VASP, VAX1, VAX2, VCAN, VGF, VGLL2, VIM, VOPP1, VPS52, VPS9D1, VSNL1, VSTM2B, WDR26, WDR74, WDR82, WIPF1, WNK1, WNT1, WNT11, WNT3, WNT3A, WNT5A, WNT6, WNT7B, WRAP53, WT1, WTAP, XKR4, XPO1, YBX1, YES1, YWHAE, YWHAZ, YY1, ZBTB1, ZBTB18, ZBTB2, ZBTB25, ZBTB37, ZBTB7A, ZBTB7B, ZC3H10, ZC3H12A, ZC3H4, ZC3HAV1, ZCCHC2, ZDHHC22, ZEB1, ZEB2, ZFAND5, ZFC3H1, ZFP36, ZFP36L1, ZFP36L2, ZFPM1, ZFY, ZHX2, ZIC2, ZIC3, ZIC5, ZMIZ1, ZMYM2, ZNF276, ZNF277, ZNF423, ZNF462, ZNF503, ZNF516, ZNF521, ZNF580, ZNF581, ZNF608, ZNF703, ZNF821, ZNFX1, ZSWIM6

Column: 41467_2021_25521_MOESM7_ESM.xlsx-Sheet1-TF
Caption: Average profiles of methylation concurrence, average methylation, DNase I hypersensitive sites, H3K**4**  Supplementary Data 4
Genes (105): ATF6, ATF6B, BCL6, BCL6B, CREB1, CREB3, CREB3L1, E2F2, E2F7, EGR4, ELF1, ELF2, ELF3, ELF4, ELF5, ELK1, ELK3, ERG, ESR1, ETS2, ETV2, ETV3, ETV4, ETV5, FEV, FLI1, GFI1, GLIS1, GLIS2, HES1, HES2, HES5, HES7, HEY1, HEY2, IRF2, IRF7, IRX1, KLF10, KLF11, KLF12, KLF13, KLF14, KLF15, KLF16, KLF17, KLF6, LEF1, LIN28B, MAX, MBNL2, MLX, NFATC1, NFATC2, NFATC3, NKX2-3, NR2C1, NR2F1, NR2F6, PAX1, PAX2, PAX6, PAX8, PAX9, POU2F2, POU3F1, POU3F2, POU3F4, PPARD, PRDM4, RARA, RARB, RARG, RFX5, RORB, RUNX2, RUNX3, RXRB, RXRG, SNAI1, SNAI2, SP1, SP2, SPIB, SREBF1, TBX20, TCF7L1, TCFL5, TFE3, UBP1, XBP1, ZBTB14, ZBTB7A, ZBTB7B, ZNF12, ZNF23, ZNF444, ZNF460, ZNF524, ZNF704, ZNF713, ZNF740, ZNF771, ZNF821, ZSCAN31

Column: 41467_2021_25521_MOESM5_ESM.xlsx-Sheet_1-Genes_repressed_by_the_elevation_of_promoter_methylation_concurrence_but_not_hypermethylation
Caption: in TCGA uterus tumor (UCEC). P1, methylation concurrence elevated but average methylation stable genes; P**2**  Supplementary Data 2
Genes (287): ACSM5, ACTC1, ADAMTSL4, ADCYAP1R1, ADISSP, ADORA2A, AEBP1, AHNAK, APOBEC3F, APOLD1, ARHGAP20, ARHGEF10L, ARL13B, ASAP1, ASPA, ATXN7L3B, B4GALNT4, BAALC, BEGAIN, BMP7, BRD7, BRSK1, C11orf87, C1QL3, CACNA1C, CACNA1D, CACNA1H, CADM3, CALCR, CALY, CAPN1, CAV2, CCDC171, CD34, CD7, CD93, CDC42EP5, CDH11, CDH5, CDK15, CDK6, CEND1, CENPB, CERS1, CHADL, CHGB, CHRNA7, CHST8, CLDN6, CLEC18C, CLIC4, CLVS1, CMIP, CNNM1, CNTNAP3B, COL25A1, COL6A2, CPNE8, CRHR1, CSMD1, CYP1B1, CYP2S1, CYS1, DCDC2B, DIO1, DLGAP3, DLL1, DLL3, DNAH2, DTX1, EEF1A2, EFNA2, ELOVL4, ETV3, EVPLL, FAM131C, FAM20A, FAM89A, FAT4, FBXL22, FBXL7, FGF10, FGF12, FGF14, FHAD1, FHOD3, FLT3LG, GATA2, GATA5, GFOD2, GFRA1, GLTPD2, GNAO1, GP1BA, GPR78, GSG1L, GUCY1A2, HCN4, HIC1, HOXC4, HOXC5, HOXC6, HOXD1, HSPA12B, HTR1B, HTR1E, IGDCC4, IGFBP7, ILDR1, INO80D, INPP5E, IQSEC3, JCAD, JPH3, KAZN, KCTD17, KHDC1, KIAA1755, KIF26A, KLF8, KLHL38, KLK7, KNDC1, LAMB3, LASP1NB, LCP2, LETMD1, LMOD1, LMTK1, LOXL4, LRRC4B, LRRC8C, LRRTM2, LTBP3, LYPD1, MAP3K2, MARVELD1, MATK, MCAT, MEDAG, MEIS3, METTL24, MICU1, MLF1, MLLT1, MOB3C, MPPED1, MSLN, MX1, MYH11, MYO7B, NCS1, NDNF, NEU4, NGF, NGFR, NID2, NKG7, NLRP2, NOC2L, NOS1, NPY1R, NRXN2, NTF4, NTM, OAS2, OGFOD2, OLFM3, PAFAH1B1, PANX2, PAXIP1, PDLIM2, PIEZO1, PLAAT5, PLCB2, PLEKHG1, PLSCR4, PLXDC2, PPFIA2, PRAP1, PRR7, PTGER1, PTPRJ, PTPRS, PXN, PYGO1, QDPR, RAB14, RAB36, RAB39A, RAI1, RAP1GAP2, RASGRP2, RAX2, RBL2, RFTN1, RHOF, RNF166, ROBO4, RRAD, RTN4RL1, S100A6, S1PR4, SALL2, SARM1, SCARF2, SCUBE2, SDHB, SEC14L6, SET, SH3GL3, SHISAL1, SLC16A5, SLC17A9, SLC25A41, SLC44A2, SLC45A1, SLC4A3, SMIM5, SMTNL2, SNAP25, SNX1, SNX12, SOX8, SPAG1, SPECC1L, SPMIP4, SPOP, SPPL3, SSC5D, STAC, STMN3, STON1, STOX1, STX1B, SULF2, SUSD3, SUSD4, SYNDIG1, SYNDIG1L, SYNE1, SYNGAP1, SYT13, SYT4, TBX1, TEKT1, TGFB1I1, TGFBR3L, TGFBRAP1, THBD, THBS1, THEMIS2, THSD7B, TIMP2, TLN2, TMCC2, TMEM119, TMEM130, TMEM200B, TMEM229A, TMEM74, TMPRSS6, TNFRSF1B, TRIP6, TRNAU1AP, TSC22D4, TSPEAR, UBE2E1, UNC5A, VCX3A, VDAC2, VSTM4, VSTM5, VWA5B1, WLS, WNT10A, WTIP, XYLT1, YPEL4, ZBTB16, ZDHHC1, ZEB2, ZFR2, ZIM3, ZNF641, ZNF660, ZNF689

Column: 41467_2021_25521_MOESM5_ESM.xlsx-Sheet_2-Genes_repressed_by_promoter_hypermethylation_but_not_the_elevation_of_methylation_concurrence
Caption: in TCGA uterus tumor (UCEC). P1, methylation concurrence elevated but average methylation stable genes; P**2**  Supplementary Data 2
Genes (507): ABI3BP, ACOT11, ACOX2, ACVRL1, ADAMTS12, ADAMTS16, ADAMTSL3, ADRB3, AFAP1L1, AGTR1, AKAP10, AKNA, ALDH1A2, ALX1, AMER2, AMT, ANGPTL6, ANKK1, ANKRD65, AP3B2, APBB1IP, APOBEC3C, AQP7, ARHGAP40, ARHGAP6, ARHGDIB, ARHGEF25, ARMC12, ARMC5, ARMCX1, ARSG, ASB2, ASPG, ATP9B, BCL6B, BRINP1, BTBD19, C11orf21, C1orf162, CAPN2, CAPS2, CARD11, CARD16, CATSPERT, CAVIN3, CCDC141, CCDC152, CCDC175, CCDC60, CCDC8, CCDC81, CCDC89, CCN6, CD300LG, CD38, CD40, CD55, CD8A, CD9, CDH13, CDH23, CDH4, CDKL2, CDO1, CENPV, CEP15, CES1, CFAP95, CFTR, CHGA, CHRDL1, CHST7, CIMIP2B, CLCN5, CLDN15, CLEC11A, CLIP3, CLMP, CMPK2, COL14A1, COL1A2, COL23A1, COL6A3, COLQ, COX6A2, COX7A1, CPA1, CPED1, CPXM1, CPXM2, CRB2, CRIP1, CRISP2, CROCC, CRYAB, CTNNA3, CTSK, CTXN1, CTXN2, CXCL1, CXCL12, CXXC5, CYP2W1, CYP7B1, CYTL1, CYYR1, DAB2IP, DDAH1, DDX25, DEMA1, DENND2A, DGKI, DIAPH2, DKK3, DLGAP1, DLGAP2, DLK1, DMC1, DNAI2, DNALI1, DOCK2, DPP6, DPT, DRC2, DSCAM, DUOX1, DUSP1, ECRG4, EFCAB10, EFS, EID3, EIF3L, EMB, EMCN, EMILIN1, ENPEP, EPM2AIP1, EREG, ESRRG, F10, FABP3, FAM133A, FBXO39, FBXW10, FBXW10B, FGD2, FIBIN, FIGNL1, FKBP4, FLRT3, FNDC1, FOXC2, FOXI2, FOXO4, FRMD4A, FUNDC1, GABRB2, GABRB3, GABRG1, GAL3ST2, GAL3ST3, GALNT13, GALNT17, GDPD2, GGT5, GH1, GIMAP6, GJC2, GLIPR1L1, GLIPR1L2, GLT1D1, GNA14, GNAI2, GNG4, GPR12, GPR50, GPR85, GPRC5B, GRM5, GRM7, GSPT2, GSTM5, GYPC, H2AJ, HAND2, HEYL, HHAT, HHATL, HLA-DOA, HLA-DPA1, HMGCLL1, HOXA4, HOXD3, HOXD8, HPSE2, HRH2, HSD3B7, HSPA1A, HSPA1L, HSPB2, IFFO1, IKZF4, IL17REL, IL6, INPP4B, INPP5B, IP6K3, IQSEC1, IQSEC2, IRAG1, IRS1, ISLR, ITGA4, ITGA9, ITGBL1, IZUMO1, JAK3, JAKMIP2, JOSD2, JPH4, KBTBD7, KCNA1, KCNA5, KCNC2, KCNJ3, KCNK2, KCNT2, KCP, KCTD19, KCTD8, KIAA1217, KL, KLF11, KLHL28, KLK5, KRT7, LAMA4, LCAT, LGI4, LRFN5, LRRC36, LRRC4, LRRC4C, LRRC71, LRRC9, LRRN3, LRRN4CL, LUZP1, LYPD2, LYPLAL1, MAGED1, MAGEE1, MAGEE2, MAGEL2, MAGI2, MAMDC2, MAMSTR, MAP3K15, MAP3K7CL, MAPDA, MAPK10, MBOAT4, MCHR1, MED12L, MEGF11, MEOX2, MKX, MLH1, MMEL1, MSANTD4, MSN, MYO3A, MYOM3, NAALAD2, NAP1L3, NAT8, NCAM2, NDN, NDP, NEFH, NEXMIF, NKX2-8, NLGN3, NMNAT3, NMUR1, NOM1, NPFFR1, NPFFR2, NPY, NPY2R, NPY5R, NRG1, NRG3, NTF3, NUAK1, NUDT11, NYNRIN, OBSCN, ODAD1, OLFM1, OLFML1, OLFML3, OPHN1, PABPC5, PAFAH2, PALM2AKAP2, PCDHA1, PCDHA12, PCDHAC1, PCDHB12, PCDHB15, PCDHB2, PCDHB3, PCDHB4, PCDHB6, PCDHB7, PCDHGA2, PCDHGB2, PCDHGB4, PCDHGB6, PCDHGC4, PCP4, PDE4B, PDK3, PDPN, PDZRN4, PEG3, PENK, PER1, PEX5L, PGAP4, PHACTR3, PHLDB1, PIEZO2, PIP4P2, PKIA, PLAT, PLCL2, PLEKHA2, PLEKHB1, PLIN2, PM20D1, PNMA8B, PNOC, PRCD, PRDM11, PRDM8, PRKAR1A, PRKCB, PRKG1, PRLHR, PROCA1, PROKR2, PRRT1, PRSS21, PRSS35, PRTFDC1, PTCHD4, PTPN13, PTPRT, PTX3, PXDNL, RAB22A, RAB31, RAB33A, RAB9A, RBM24, REC8, RERG, RFTN2, RGPD2, RIC3, RIPOR3, RNLS, RSPH10B, RSPH10B2, RYR2, S100A4, SASH1, SCAMP5, SCARF1, SCN2B, SCRN1, SELL, SEMA4A, SERP2, SERPINF1, SFMBT2, SFRP4, SH2D3C, SH3KBP1, SIRPA, SIX3, SLC15A3, SLC16A2, SLC25A46, SLC26A9, SLC34A2, SLC38A1, SLC5A7, SLC6A3, SLC9A3, SLFN12L, SLITRK3, SNCA, SNCG, SNRPN, SNX32, SORCS1, SORCS3, SP9, SPARC, SPHKAP, SPIN2A, SPTB, SRSF12, SSPN, SSTR1, SSTR4, ST6GALNAC6, ST8SIA4, STAG3, STK3, STON2, SYCE1, SYN3, SYNJ2, SYNPR, SYT15, TACC1, TAFA2, TAGLN, TAL1, TBC1D15, TBC1D20, TBX5, TCEAL7, TCF23, TCP11X2, TDRP, TEKTIP1, TFF2, THADA, TIGD7, TIMP4, TMEM108, TMEM171, TMEM196, TNFRSF10C, TNFSF13, TNNI3, TRAK1, TRIM4, TRIM54, TRIM55, TRIM61, TRIM66, TRO, TRPC4, TSPAN32, TTYH1, TUBA4B, TXNRD1, TYW2, UBA1, UCHL1, UGT3A2, UNC5D, UNC80, UPK1B, USP4, VAMP5, VCAM1, VIPR2, VWC2, WNK3, WNT7A, WSCD1, ZCCHC14, ZDBF2, ZFHX4, ZFP41, ZFP82, ZIC3, ZIK1, ZIM2, ZNF132, ZNF155, ZNF219, ZNF233, ZNF274, ZNF283, ZNF486, ZNF502, ZNF550, ZNF626, ZNF662, ZNF677, ZNF728, ZNF729, ZNF732, ZNF773, ZNF835, ZNF883, ZPBP, ZSCAN12, ZSCAN23

Column: 41467_2021_25521_MOESM5_ESM.xlsx-Sheet_3-Genes_repressed_by_both_the_elevation_of_promoter_methylation_concurrence_and_hypermethylation
Caption: in TCGA uterus tumor (UCEC). P1, methylation concurrence elevated but average methylation stable genes; P**2**  Supplementary Data 2
Genes (165): ABO, ACSS1, ADARB2, ADCY2, ADCY8, ADRA1D, AKAP12, AKR1B1, ALOX15, ALX3, ANKRD45, AOX1, APC2, APOBEC3G, APOD, BAIAP3, BCAN, BHLHA9, C10orf53, C8orf88, CACNB2, CACNG8, CADPS, CD248, CHRNA4, CMKLR1, CNTN4, CNTNAP2, COL22A1, CPEB1, CRTAC1, CRYGN, CSMD3, DAB1, DCC, DMKN, DPYSL4, DSCAML1, DYNLT4, EHD2, EPHA10, FAM135B, FAM24B, FAXDC2, FBXO17, FEV, FLI1, FLRT2, FSTL1, FXYD1, FXYD5, GALNT9, GALR1, GIPC3, GRIK3, GRIN3A, GRM1, HCK, HIF3A, HMCN2, HOXA2, HOXA6, HOXD4, HS3ST6, HYDIN, IGSF21, IGSF9B, IRAK2, ITGA8, ITPRIPL1, JAM3, KCNA3, KCNH8, KCNIP4, KCNQ5, KCNS1, KIF5A, LAMA2, LAYN, LBH, LHX5, LINGO2, LRRC34, LTC4S, LY6H, LYL1, MAP1A, MEGF10, MFAP4, MRGPRF, MYL9, MYO7A, NACAD, NELL1, NEUROG3, NFASC, NGB, NHLRC4, NOVA2, NPAS4, NPR3, NSG1, NTRK3, PCDHAC2, PCSK2, PDGFRA, PDGFRB, PLCD1, PLK5, PODN, PTGDS, PTGIS, PTPN5, RARRES2, RASSF10, REM1, RGMA, RHOJ, RIIAD1, RIN1, ROBO3, RRAGA, SIAH3, SLC13A5, SLC19A3, SLC32A1, SLC6A11, SLC9C2, SP140L, SPEG, SPMAP2L, STAC2, STK32B, SV2A, SYBU, SYNPO, SYT6, TAMALIN, TCF20, TMCO1, TMEM132C, TMEM179, TNFRSF8, TNS1, TOGARAM2, TOR4A, TOX2, TPM1, TPM2, TRIM17, TSHZ3, TSPAN2, TUBB6, UTF1, VENTX, WNK4, WNT3, XKR7, ZNF208, ZNF334, ZNF354C, ZNF492, ZNF578, ZNF98, ZSCAN29

Column: 41467_2021_25521_MOESM4_ESM.xlsx-ChIP-seq-ChIP_Target
Caption: Our previous analysis of genes Prok2 and Ogt (Fig. **1**)  Supplementary Data 1
Genes (36): BACH1, BRCA1, CEBPB, CHD1, CHD2, CTBP2, CTCF, DNMT3B, EGR1, EP300, EZH2, JUN, JUND, MAFK, MAX, NANOG, NRF1, RAD21, RBBP5, REST, RXRA, SP1, SP2, SP4, SRF, SUZ12, TAF1, TBP, TCF12, TEAD4, TET1, TET2, USF1, USF2, YY1, ZNF143
